Paper: PMC3947318
Gene lists read by software from the paper's tables and supplementary files (Rummagene). Names were converted to human gene symbols, whatever the organism studied; row order is not kept.

Column: v1.xml-Table_1-Gene
Genes (10): PER1 CRY1 NPAS2 CSNK1E KLHL30 CRY2 PER3 MYRIP CLOCK BMAL1
